Gene lists read by software from the paper's tables and supplementary files (Rummagene). Names were converted to human gene symbols, whatever the organism studied; row order is not kept.

Genes (2083): AACS, AAMP, ABCA1, ABCA10, ABCA6, ABCA9, ABCB5, ABCC11, ABCD2, ABCD4, ABCG1, ABHD14B, ABHD15, ABHD5, ABLIM3, ABRAXAS1, ACACB, ACADS, ACBD3, ACCS, ACER2, ACKR1, ACKR3, ACLY, ACO1, ACOT1, ACOT2, ACOT4, ACOX3, ACSL1, ACSS2, ACSS3, ACTL6A, ACVR1, ACVR1C, ACVRL1, ADAM12, ADAM15, ADAMTS12, ADAMTS15, ADAMTS3, ADAMTS5, ADAMTS9, ADAMTSL4, ADCY3, ADCY4, ADCY6, ADGRA2, ADGRD2, ADGRF5, ADGRL4, ADH1B, ADIPOQ, ADIPOR2, ADM5, ADNP2, ADPRH, ADPRM, ADRA1A, ADRA2A, ADRB2, AFAP1L1, AFDN, AFF3, AFG2A, AFP, AGFG1, AGMO, AGPAT2, AGTR1, AHCTF1, AHR, AIDA, AIFM2, AIRIM, AK2, AKAP12, AKAP8, AKAP9, AKR1C1, AKR1C2, AKR1C3, ALDH16A1, ALDH1A3, ALDH9A1, ALG10B, ALG5, ALG8, ALG9, ALKBH1, ALKBH2, ALKBH3, ALPK1, ALX4, AMIGO2, AMMECR1L, AMOTL2, ANAPC10, ANGPT2, ANGPT4, ANGPTL2, ANGPTL4, ANKRA2, ANKRD29, ANKRD30A, ANKRD36C, ANKRD53, ANO1, ANO10, ANO2, ANO6, ANXA2R, ANXA5, ANXA6, AOC2, AOC3, APBB2, APCDD1, APCDD1L, APEX1, APH1A, APIP, APLF, APMAP, APOL2, APOL3, APOL4, APOL6, APOLD1, APPL2, APRT, AQP7, AQR, ARAP3, AREG, ARFIP1, ARFIP2, ARHGAP17, ARHGAP20, ARHGAP29, ARHGAP31, ARHGAP40, ARHGAP8, ARHGEF15, ARHGEF38, ARHGEF40, ARHGEF7, ARID4A, ARID4B, ARID5A, ARID5B, ARL15, ARL4A, ARL4C, ARL6IP6, ARNT, ARRDC3, ARSA, ARSG, ASAP1, ASB13, ASCC2, ASPH, ASS1, ASXL1, ATF1, ATF4, ATF7, ATG10, ATOSA, ATP13A5, ATP6V1B1, ATRAID, ATXN1L, ATXN3, ATXN7, AUTS2, AZGP1, AZI2, B2M, B4GALT1, B4GALT3, BACC1, BAZ2A, BCAM, BCAR3, BCL2, BCL2L11, BCL6B, BCLAF1, BET1, BFAR, BHLHE40, BICC1, BIK, BIN3, BLOC1S5, BMP1, BMP6, BNIP2, BNIP3L, BOC, BOD1, BOK, BPHL, BTBD6, BTD, BTF3, BTG1, BTN1A1, BTNL9, BZW1, C11orf52, C11orf58, C12orf57, C14orf180, C14orf93, C15orf40, C17orf58, C19orf12, C1QTNF1, C1QTNF5, C1QTNF9, C1R, C1RL, C1S, C1orf115, C1orf21, C1orf226, C2CD2, C2CD4B, C4orf36, C5orf15, C5orf34, C6orf141, CA4, CABP4, CACHD1, CACUL1, CALCOCO2, CALCRL, CALHM2, CAPN11, CAPN2, CARD10, CARD6, CARD8, CASKIN2, CASP2, CASP4, CASP7, CAT, CAV1, CAV2, CAVIN1, CAVIN2, CBLB, CBX3, CCAR1, CCDC122, CCDC125, CCDC14, CCDC170, CCDC174, CCDC178, CCDC50, CCDC59, CCDC66, CCDC71, CCDC71L, CCDC8, CCDC85A, CCL28, CCNDBP1, CCNG2, CCNH, CCNL1, CCNL2, CCNT1, CCRL2, CCSER1, CD164, CD248, CD276, CD300LG, CD302, CD320, CD34, CD36, CD46, CD59, CD81, CD93, CDC14A, CDC26, CDC27, CDC37, CDC42, CDC42EP2, CDC42EP4, CDCP2, CDH3, CDH5, CDK12, CDK2, CDK4, CDKAL1, CDKN1B, CDKN1C, CDKN2C, CDO1, CDYL, CEBPA, CEBPD, CELSR1, CENPC, CENPO, CEP112, CEP57L1, CEP68, CEPT1, CETP, CFAP69, CFAP97, CFD, CHD1, CHD6, CHD9, CHDH, CHIC2, CHKB, CHPT1, CHST12, CHST14, CHSY1, CIDEA, CIDEC, CILP, CIMAP1B, CISH, CITED4, CKS1B, CLASRP, CLDN5, CLDN8, CLEC14A, CLEC1A, CLEC2B, CLEC3B, CLK1, CLMB, CLMN, CLMP, CLN3, CLPSL2, CLSTN2, CMTM3, CMTM7, CMTM8, CMTR2, CNN3, CNOT12, CNOT6L, CNOT8, CNR1, CNTFR, CNTLN, CNTNAP3B, COG3, COL15A1, COL25A1, COL4A1, COL5A3, COMMD10, COMMD2, COP1, COX14, COX4I2, CPD, CPM, CPNE2, CPNE8, CPSF4L, CPXM1, CRACR2B, CREB1, CREB3L4, CREBRF, CREBZF, CRIM1, CRK, CRNKL1, CRTAP, CRYBG3, CSAD, CSF1, CSN1S1, CSN2, CSNK1E, CSNK1G3, CSRNP1, CST9, CTBS, CTDSP1, CTDSPL2, CTNND1, CTSK, CTSO, CTTNBP2NL, CWC22, CWF19L2, CX3CL1, CXCL12, CXCL14, CYB5A, CYBRD1, CYGB, CYP20A1, CYP4X1, CYP4Z1, CYTH2, CYTH3, CYYR1, DAB2, DBI, DCHS1, DCLK1, DCN, DCP2, DCPH1, DCST2, DCUN1D3, DDAH2, DDI2, DDX10, DDX19B, DDX21, DDX39B, DDX42, DDX47, DDX50, DDX55, DDX59, DEDD, DEFB132, DENND4C, DENND6A, DEPP1, DERL1, DET1, DGAT2, DHRS12, DHRS2, DHRS3, DHRS7B, DHX15, DICER1, DIMT1, DIS3L2, DKK2, DLC1, DLG5, DLL1, DLL4, DMRT2, DNAJB12, DNAJC1, DNAJC17, DNPEP, DOCK6, DOCK9, DPH6, DPRX, DPT, DPYD, DRAM2, DSE, DSG2, DTWD1, DTX1, DUSP11, DUSP16, DUSP23, DUSP4, DUSP6, DZIP1L, EAPP, EBF1, EBF2, EBF3, EBLN2, ECD, ECE1, ECHDC1, ECHDC3, ECM2, ECSCR, EDARADD, EDDM3B, EDEM2, EDN1, EDNRB, EEF1A1, EEF1AKMT3, EEF1B2, EEF1D, EEF1G, EEPD1, EFHD1, EFNA1, EFNB2, EGFL7, EGFLAM, EGFR, EHD2, EHD4, EIF2A, EIF2B1, EIF2D, EIF3D, EIF3E, EIF3G, EIF3H, EIF4A1, EIF4B, EIF4EBP1, EIF4EBP2, EIF4EBP3, ELAPOR1, ELAPOR2, ELF1, ELF2, ELF3, ELF5, ELK3, ELMOD3, ELOVL5, ELP2, EMC8, EMCN, EMG1, EMILIN2, EML3, ENOSF1, ENPP1, ENPP2, ENY2, EPAS1, EPB41L4A, EPC1, EPC2, EPHB4, EPS8, ERAP1, ERCC5, ERG, ERGIC3, ERICH1, ERMAP, ERV3-1, ESAM, ESR1, ESYT1, ETS1, ETV3L, ETV6, EVA1B, EVA1C, EVC2, EXD3, EXOC2, EXOSC8, EXT2, EYA2, F13A1, F2RL2, F2RL3, F3, FABP4, FADS3, FAH, FAIM, FAM110D, FAM120B, FAM124B, FAM13A, FAM162B, FAM193B, FAM20C, FAM241A, FAM43A, FAM76B, FAM89A, FAM91A1, FARS2, FASN, FAU, FBL, FBLN2, FBLN7, FBXL12, FBXL3, FBXL8, FBXO31, FBXO4, FCGRT, FCHO2, FFAR3, FGD4, FGD5, FGF10, FGF7, FGFR1, FHIP2A, FHIP2B, FKBP9, FLAD1, FLI1, FLNB, FLT1, FLT3LG, FLT4, FMO1, FMO2, FMO4, FNBP1L, FNBP4, FNDC3B, FNIP1, FOXA1, FOXD4L5, FOXI1, FOXJ3, FOXO1, FOXO3, FPGS, FPGT, FRG1, FRMD4A, FRS2, FST, FSTL1, FUBP1, FUCA2, FXYD5, FZD4, FZD6, G0S2, GABPA, GABPB1, GABRP, GALNT15, GALNT6, GARRE1, GAS1, GATA3, GATAD1, GBE1, GBP2, GCFC2, GCHFR, GDAP2, GDI2, GDPD5, GEMIN5, GFPT1, GFRA1, GFRAL, GGCT, GGT5, GHR, GIMAP1, GIMAP4, GIMAP5, GIMAP6, GIMAP7, GIMAP8, GINM1, GIPR, GJA4, GJC3, GLI3, GLRA3, GLUL, GNAI1, GNG11, GNL2, GNL3, GNS, GOLGA6L4, GOLGB1, GON4L, GORAB, GORASP1, GPAM, GPAT2, GPATCH1, GPATCH11, GPATCH2, GPBAR1, GPD1, GPN3, GPNMB, GPR108, GPR146, GPR153, GPR4, GPR42, GPX1, GPX3, GPX4, GRAMD2A, GRAPL, GRB7, GREB1L, GRINA, GRK3, GSC, GSDMD, GSE1, GSN, GSTK1, GTF2B, GTF2IRD2, GTF2IRD2B, GTF3C3, GTPBP2, GTPBP3, GUSB, GYPC, H1-0, H1-10, H1-3, H1-4, H2AJ, H3-3B, H6PD, HACL1, HADH, HAPLN3, HAS3, HAT1, HAUS1, HAUS2, HAUS3, HBP1, HCAR1, HDAC7, HEATR5B, HEBP1, HEBP2, HECTD3, HELQ, HES1, HEXA, HEXB, HEY1, HGSNAT, HHAT, HIC1, HIPK3, HIVEP1, HLA-DMA, HLA-E, HLX, HMG20B, HMGB1, HMGXB3, HMGXB4, HNMT, HNRNPA1, HNRNPD, HNRNPF, HNRNPH1, HOOK2, HOXA3, HOXA6, HOXA7, HOXB2, HOXB3, HOXB7, HOXC5, HOXC6, HOXC9, HOXD3, HOXD4, HOXD8, HOXD9, HRCT1, HSCB, HSD17B11, HSPA12B, HTR1F, HTRA2, HTRA3, HUS1, HYAL2, HYCC1, HYI, HYKK, IARS2, ICA1, ICAM2, ICE2, IDUA, IFI16, IFI27, IFITM1, IFNAR1, IFNGR1, IFNGR2, IFRD1, IFT52, IGF1, IGF2, IGFBP3, IGFBP4, IGSF10, IKBKB, IL15RA, IL17RB, IL17RC, IL17RD, IL1R1, IL2, IL20RA, IL22RA2, IL27RA, IL6ST, ILF2, IMMP2L, IMPDH1, INHBB, INO80D, INPP4B, INPP5K, INTS12, IPO11, IRAK3, IRAK4, IRF2BPL, IRF3, IRS2, IRX1, IRX2, IRX3, IRX5, IRX6, ISM1, IST1, ISY1, ITGA6, ITGB1BP1, ITIH5, ITPKC, ITSN1, IVNS1ABP, JADE1, JAG2, JAGN1, JAK1, JAM2, JMJD1C, JUN, JUND, KANK3, KAT6A, KBTBD2, KCNJ2, KCNJ8, KCNMB3, KCNN4, KCTD12, KCTD14, KCTD3, KDELR1, KDM5A, KDM7A, KDR, KERA, KHDC4, KHDRBS1, KHNYN, KIAA0040, KIAA1217, KIF12, KIF16B, KIF26A, KIF7, KIT, KL, KLB, KLF11, KLF2, KLF6, KLF7, KLF9, KLHDC7A, KLHL20, KMT2E, KRCC1, KRR1, KRT15, KRT17, KRT19, KRT7, KRTCAP2, KYAT3, L3HYPDH, L3MBTL3, L3MBTL4, LALBA, LAMA2, LAMA3, LAMB1, LAMB3, LAMC1, LAMC2, LAP3, LAPTM4A, LATS1, LCN6, LDB2, LDLRAD3, LEP, LEPR, LEPROT, LETMD1, LGALS12, LGALS3, LGALS8, LHFPL2, LHFPL6, LHX6, LIFR, LIMA1, LIMS1, LIPE, LMF2, LMNA, LMO2, LMX1B, LNX1, LOXL4, LPAR6, LPCAT3, LPIN3, LPL, LRATD2, LRIG2, LRIG3, LRP1, LRP5, LRP6, LRRC1, LRRC32, LRRC57, LRRC70, LRRC8C, LRRN4CL, LSM6, LSM8, LTBR, LTF, LTN1, LTV1, LVRN, LY6E, LY96, LYRM4, LYST, LYVE1, MAB21L1, MAFB, MAFF, MAGI1, MAGOH, MAGOHB, MAML2, MAN1A1, MAN2C1, MANEA, MAP1LC3C, MAP3K1, MAP3K11, MAP3K6, MAPK1IP1L, MAPKAPK5, MARCHF5, MARCHF7, MAST4, MBD2, MBOAT1, MBTD1, MCCC1, MCCC2, MCEE, MCM9, MCMBP, MCPH1, MCTP1, MCUB, MDFI, MDFIC, MDM4, ME3, MED13L, MED17, MED30, MED4, MELTF, MEOX1, MEOX2, MESP1, MESP2, MEST, MET, METTL23, METTL25, METTL25B, METTL3, MFAP3, MFNG, MFSD1, MGAT1, MGLL, MGME1, MGMT, MGP, MGST1, MGST3, MIDEAS, MIER2, MIS18BP1, MITD1, MKLN1, MKS1, MLPH, MLXIPL, MMD, MMP14, MMP19, MMP2, MMP27, MMP7, MMRN1, MMRN2, MNMIP1, MOCOS, MOCS1, MOGAT1, MPHOSPH6, MPZL1, MRAP, MRE11, MRGPRX3, MRGPRX4, MRPL32, MRPL9, MRRF, MRTFB, MSH3, MSL2, MSTO1, MSX1, MT1A, MT1M, MTA1, MTAP, MTARC1, MTHFD1, MTIF3, MTMR12, MTUS1, MUCL1, MVB12A, MXRA8, MYB, MYBBP1A, MYC, MYCT1, MYEOV, MYL12B, MYL5, MYLIP, MYMX, MYNN, MYO1B, MYO1C, MYO5C, MYO6, MYOF, MYSM1, N4BP2, NAALADL2, NACA, NADK, NAGLU, NANOS1, NCBP3, NCK1, NCOA2, NCOA7, NECAP2, NECTIN2, NEDD1, NEDD9, NEIL1, NEK10, NEK3, NEURL1B, NFAT5, NFATC2, NFATC4, NFIB, NFIL3, NFKBIZ, NFU1, NGDN, NHERF2, NHLRC3, NID1, NIPBL, NIPSNAP3B, NIT2, NKTR, NLRP13, NLRP8, NMB, NMD3, NME2, NMT2, NNMT, NOCT, NOD1, NOP53, NOS3, NOSTRIN, NOTCH4, NOVA1, NPAT, NPFFR2, NPHP3, NPR1, NPY1R, NPY2R, NR1H3, NR2C2AP, NR3C1, NR5A2, NRBF2, NRG1, NRIP1, NRP1, NSA2, NSMCE2, NSMCE4A, NTAN1, NTF4, NTN4, NTN5, NUB1, NUCB1, NUDCD1, NUP107, NUP153, NUP160, NUP35, NUP43, NUP54, NWD2, NXNL1, NXNL2, NXT1, OBP2B, ODF2L, OGFRL1, OLFML1, OPRPN, OR10Q1, OR1E1, OR1L8, OR2A7, OR4D6, OR51E1, OR9Q1, ORC2, ORMDL3, OS9, OSBPL10, OSBPL9, OSMR, OVOL2, OXTR, PABIR1, PABPC1, PABPC1L, PABPC4L, PAIP1, PAK2, PALMD, PAN3, PAPPA2, PARP11, PARP3, PATZ1, PAWR, PAX3, PC, PCBP2, PCCA, PCDH1, PCDH12, PCDH18, PCGF1, PCGF3, PCGF6, PCMTD1, PCOLCE2, PDCD1LG2, PDCD2, PDCL, PDE2A, PDE3B, PDGFB, PDGFRB, PDGFRL, PDLIM1, PDP2, PDPN, PEAR1, PECR, PELI1, PELI2, PEMT, PER1, PEX1, PEX11A, PEX19, PFAS, PFDN5, PFKFB3, PGGT1B, PGLS, PGRMC2, PHC3, PHF11, PHF3, PHF5A, PHIP, PHLDA3, PHLDB1, PHOSPHO2, PHYHD1, PHYKPL, PI15, PIAS3, PIBF1, PICALM, PIEZO1, PIGG, PIGL, PIK3C2A, PIK3C2G, PIK3CA, PIK3R1, PIK3R3, PIK3R4, PIM3, PKD1L1, PKN2, PKN3, PLA2G6, PLAAT3, PLAAT4, PLAAT5, PLAC9, PLAGL1, PLD2, PLEKHA7, PLEKHF1, PLEKHF2, PLEKHG1, PLEKHG4, PLEKHG4B, PLEKHG6, PLEKHH3, PLEKHS1, PLIN1, PLIN2, PLIN4, PLK2, PLPP1, PLPP2, PLPP3, PLSCR1, PLSCR3, PLSCR4, PLTP, PLVAP, PLXDC1, PLXNA4, PLXND1, PMF1, PML, PNPLA2, PNPLA7, PNRC2, POC5, PODN, PODXL, POGLUT3, POLE4, POLI, POLN, POLR1E, POLR2E, POLR2L, POLR3C, POM121, POU2AF2, POU5F1B, PPA1, PPARG, PPCS, PPFIA1, PPIG, PPIL4, PPM1D, PPP1R15B, PPP1R1A, PPP2R1B, PPP2R2A, PPP2R5A, PPP4R3A, PRCP, PRDX6, PREX2, PRKAA1, PRKAR2B, PRKCH, PRKD2, PRKD3, PRLR, PROCR, PROKR1, PROM1, PRP4K, PRPF18, PRPF3, PRPF40A, PRPSAP1, PRR5, PRRC2C, PRRT4, PRRX1, PRXL2A, PRXL2C, PSMB1, PSMD5, PSMD9, PSMG2, PTAR1, PTBP1, PTCHD3, PTEN, PTGER3, PTGER4, PTGES, PTH2R, PTHLH, PTPN12, PTPN14, PTPN2, PTPRB, PTPRF, PTPRG, PTPRK, PTPRM, PTPRS, PUM1, PUM3, PUS7, PWP1, PXDN, PXN, PYROXD2, QARS1, QRICH1, QTRT2, R3HCC1L, RAB13, RAB3IL1, RAB42, RAB5C, RAB6C, RABEP1, RABGGTB, RACK1, RAD18, RAD51B, RALGAPA2, RAMP2, RAMP3, RAP1B, RAPGEF3, RAPH1, RARA, RARS2, RASA1, RASA3, RASAL2, RASD1, RASEF, RASIP1, RASSF1, RASSF9, RBBP8, RBFA, RBIS, RBL2, RBM17, RBM22, RBM25, RBM28, RBM39, RBM5, RBM7, RBMS1, RBMS2, RBMS3, RBP7, RBPJ, RCAN1, RCL1, RDH5, REELD1, RELA, RELL1, REM1, RERG, RETSAT, RFLNB, RFX8, RGL2, RHOA, RHOJ, RHPN2, RIGI, RIMKLB, RIN2, RIOK1, RIPK1, RIPK3, RIPOR3, RLF, RMND1, RNASE4, RND3, RNF125, RNF135, RNF2, RNF217, ROBO4, ROCK2, RP1L1, RPAIN, RPH3AL, RPIA, RPL10A, RPL11, RPL12, RPL13, RPL13A, RPL14, RPL15, RPL17, RPL18, RPL18A, RPL19, RPL21, RPL22, RPL23, RPL23A, RPL24, RPL26, RPL27, RPL27A, RPL28, RPL29, RPL3, RPL30, RPL31, RPL32, RPL34, RPL35, RPL35A, RPL36, RPL37, RPL37A, RPL38, RPL4, RPL41, RPL5, RPL6, RPL7, RPL7A, RPL8, RPLP0, RPLP2, RPS10, RPS11, RPS12, RPS13, RPS14, RPS15, RPS15A, RPS16, RPS18, RPS2, RPS20, RPS21, RPS23, RPS24, RPS25, RPS27, RPS27A, RPS29, RPS3, RPS3A, RPS5, RPS6, RPS6KB1, RPS7, RPS8, RPS9, RRAGC, RREB1, RRN3, RRP9, RSL1D1, RSRC2, RSU1, RTN4RL1, RUFY1, RUNX1, RXFP2, RYK, S100A10, S1PR1, SAR1A, SASH1, SAV1, SCAF11, SCAF8, SCARF1, SCGB1D2, SCGB2A1, SCGB2A2, SCN4A, SCPEP1, SCRN2, SCUBE2, SCYL3, SDCBP, SDE2, SDHAF2, SDR39U1, SEC11A, SEC14L1, SEC14L2, SEC24B, SELENOF, SELENON, SELENOP, SELP, SEMA3E, SEMA3F, SEMA3G, SENP7, SEPSECS, SEPTIN10, SERBP1, SERHL2, SERPINF1, SERPING1, SERTAD3, SERTAD4, SESTD1, SETDB1, SETMAR, SF1, SF3A1, SF3A2, SF3B1, SF3B3, SFMBT2, SFPQ, SFRP1, SFRP2, SFRP4, SFSWAP, SGK3, SGSH, SH2B3, SH2D3C, SH3BGRL2, SH3BP5, SH3D19, SH3GLB1, SH3PXD2B, SHANK3, SHC1, SHE, SHLD2, SHMT1, SHOX2, SHPK, SHPRH, SIAH1, SIDT2, SIGLEC15, SIK2, SIN3A, SIN3B, SINHCAF, SKAP2, SKIC8, SLC10A7, SLC12A4, SLC14A2, SLC19A3, SLC1A5, SLC24A1, SLC25A1, SLC25A16, SLC25A24, SLC25A32, SLC25A35, SLC25A36, SLC25A51, SLC26A5, SLC27A3, SLC28A3, SLC29A1, SLC29A3, SLC29A4, SLC2A10, SLC30A5, SLC30A6, SLC30A7, SLC35C1, SLC35D4, SLC35F6, SLC35G2, SLC39A1, SLC39A11, SLC39A6, SLC43A3, SLC49A3, SLC4A7, SLC5A4, SLC5A6, SLC66A3, SLC75A1, SLC7A10, SLC7A6, SLC7A8, SLCO4A1, SLFN11, SLFN12, SLFN5, SLIT3, SMAD1, SMAD2, SMAD5, SMARCD1, SMC5, SMIM3, SMIM7, SMN1, SMNDC1, SMYD4, SNAI1, SNRK, SNRNP200, SNRPB, SNRPE, SNTB2, SNTG2, SNW1, SNX9, SOCS2, SOCS5, SOS1, SOX13, SOX17, SOX18, SOX4, SP1, SP100, SP140L, SP2, SP3, SPAAR, SPDEF, SPHK1, SPICE1, SPIDR, SPINK8, SPOPL, SPRED2, SPRY1, SPRY2, SPTLC2, SRARP, SRBD1, SRD5A3, SREK1, SRFBP1, SRRM1, SRSF10, SRSF11, SRSF2, SRSF3, SRSF4, SRSF5, SRSF6, SRSF7, SSB, SSR2, ST6GALNAC3, ST8SIA2, ST8SIA6, STAC2, STAG1, STAT2, STAT3, STAT5A, STAT5B, STC2, STEAP4, STIM2, STK3, STK32B, STOM, STX11, STX4, STX5, SUMF1, SUMF2, SUN1, SVEP1, SWAP70, SYCP2, SYF2, SYNE2, SYNE3, SYPL1, SYS1, TACC1, TACR1, TAF1C, TAF1D, TAF2, TAF8, TAGLN2, TAL1, TAMALIN, TAMM41, TANGO6, TANK, TAOK2, TATDN1, TBC1D10A, TBC1D15, TBC1D16, TBC1D2B, TBC1D9, TBCD, TBX1, TBX3, TC2N, TCAF2, TCF15, TCF4, TCF7L1, TCF7L2, TCN2, TCTN2, TEAD2, TEK, TEN1, TENT2, TESK1, TET1, TFAP2A, TFAP2B, TFAP2C, TFPI, TGDS, TGFBR2, TGFBR3, TGIF1, TGS1, THADA, THAP12, THEM6, THRSP, THSD1, THSD7A, THSD7B, THUMPD2, TIE1, TIGD2, TIGD6, TIMM9, TIMP3, TIMP4, TINAGL1, TINF2, TK2, TLCD2, TLL1, TLN2, TLR4, TM4SF1, TM4SF18, TM9SF1, TMA16, TMBIM1, TMBIM4, TMCO4, TMCO6, TMEM101, TMEM109, TMEM128, TMEM132C, TMEM135, TMEM140, TMEM14C, TMEM150C, TMEM179B, TMEM18, TMEM185B, TMEM204, TMEM214, TMEM218, TMEM230, TMEM237, TMEM255B, TMEM256, TMEM26, TMEM273, TMEM35B, TMEM37, TMEM39A, TMEM44, TMEM62, TMEM87A, TMEM87B, TMEM88, TMSB10, TMTC1, TNFAIP1, TNFAIP2, TNFRSF10A, TNFRSF14, TNFRSF1A, TNFRSF1B, TNFRSF4, TNFSF10, TNIP1, TNK1, TNN, TNS2, TOP1MT, TP53, TP53I11, TP53I13, TRA2B, TRAF3IP2, TRARG1, TRIM4, TRIOBP, TRIR, TRMO, TRMT13, TRMT44, TRNAU1AP, TRPC4AP, TRPS1, TSEN2, TSHZ1, TSHZ2, TSKU, TSPAN13, TSPAN14, TSPAN15, TSPAN4, TTC17, TTC27, TTC28, TTC32, TTC38, TTC39A, TTC6, TUSC1, TUT1, TVP23C, TWIST1, TXNDC12, TYMP, TYW1, TYW2, UAP1, UBA2, UBA52, UBXN1, UBXN4, UGT2B11, UGT2B28, UHRF2, UNK, UNKL, USHBP1, USP18, USP31, USP33, USPL1, UTP15, UTP20, UTP23, UTRN, UVRAG, VAMP3, VAMP5, VAT1, VAV3, VEGFB, VEGFC, VIM, VKORC1L1, VMAC, VMP1, VPS54, VTCN1, VTI1A, VWA5A, VWDE, VWF, WARS2, WASHC4, WDFY2, WDPCP, WDR20, WDR27, WDR36, WDR43, WDR46, WDR55, WDR5B, WDR70, WDR81, WEE1, WHAMM, WIPI1, WNT11, WRN, WTAP, WWP1, XAB2, XAF1, XBP1, XRN1, XRN2, YARS2, YES1, YJU2B, YTHDC1, YTHDF2, ZBED3, ZBTB21, ZBTB42, ZBTB44, ZBTB8A, ZC3H3, ZC3H6, ZC3H7A, ZCCHC4, ZDHHC1, ZDHHC24, ZDHHC6, ZFAND1, ZFP36, ZFP36L1, ZFP36L2, ZKSCAN1, ZKSCAN8, ZMYM1, ZMYM5, ZNF100, ZNF101, ZNF107, ZNF121, ZNF136, ZNF138, ZNF14, ZNF155, ZNF160, ZNF180, ZNF19, ZNF217, ZNF22, ZNF224, ZNF256, ZNF26, ZNF266, ZNF280D, ZNF3, ZNF311, ZNF322, ZNF333, ZNF343, ZNF347, ZNF350, ZNF354B, ZNF366, ZNF383, ZNF394, ZNF423, ZNF43, ZNF436, ZNF44, ZNF442, ZNF443, ZNF460, ZNF500, ZNF502, ZNF548, ZNF550, ZNF552, ZNF561, ZNF562, ZNF564, ZNF611, ZNF619, ZNF621, ZNF627, ZNF644, ZNF649, ZNF66, ZNF662, ZNF669, ZNF689, ZNF697, ZNF7, ZNF700, ZNF701, ZNF736, ZNF763, ZNF766, ZNF773, ZNF783, ZNF791, ZNF792, ZNF799, ZNF800, ZNF805, ZNF823, ZNF845, ZNF92, ZNG1A, ZNG1C, ZNG1E, ZNHIT1, ZSCAN12, ZSCAN2, ZSCAN25, ZSWIM4, ZSWIM7, ZXDC, ZZZ3
Column: 41467_2020_20087_MOESM11_ESM.xlsx-Supplementary_Data_8B-FinucaneSEG_Breast_Mammary_Tissue
Caption: S-LDSC. We determined that the non-coding annotations retained the bulk of the overall signals (**8**)  Supplementary Dataset 8

Paper: PMC7721881 (part 16 of 81)
